Paper: PMC12354888 (part 1 of 4)
Gene lists read by software from the paper's tables and supplementary files (Rummagene). Names were converted to human gene symbols, whatever the organism studied; row order is not kept.

Column: 41467_2025_62995_MOESM6_ESM.xlsx-Figure_1B-Only_in_Upregulated_by_Poly_I_C_284_genes
Genes (269): ABCA3 ABCF1 ACD ADAM23 ADAM33 AEBP1 AFF4 AFG2A AGO2 AGO3 AGPAT2 AGRN ALDH4A1 ALK AP5B1 APBA3 APEH ARFGEF3 ARHGEF1 ARK2C ATAD5 ATG4B ATP5F1D ATP8A2 BLTP2 BMP1 C11orf68 C19orf25 C19orf38 C1QL1 CACNA2D1 CACNG4 CALB2 CBLN3 CCDC22 CCDC74A CCL11 CCL26 CD69 CD81 CDC42BPB CDCP1 CDYL2 CENPL CEP164 CFHR1 CGREF1 CHD3 CHMP6 CLEC16A CNFN CNPPD1 CNTLN CNTNAP2 COA6 COG7 COL11A2 COL18A1 COL6A2 COMT COPA COPG1 CORO7 CPSF6 CRELD1 CRTAC1 CRTC2 CRYGS DCHS1 DENND1A DENND4C DENND6B DIAPH2 DIP2C DMAC2 DRG2 EGFR EGLN2 EIPR1 ELAC2 EMILIN1 EPHA6 EPN1 ERFE EVA1B FAM222A FAM91A1 FBXO48 FBXW5 FHIP2B FIZ1 FKBP11 FKRP FLNA FMNL3 FOCAD GBP6 GDPD5 GPAA1 GPBAR1 GPC1 GSTM2 GUCA1B H3-5 HDAC10 HDAC4 HFE HSD17B2 HSPBP1 HSPG2 HYOU1 IGF2BP2 IL34 IL3RA IL4R ILRUN INF2 INTS1 IQGAP3 ISYNA1 ITGA11 ITPKC KCTD14 KDM5A KDM6B KLF13 KLHL28 KPTN KSR1 LAMC1 LIG1 LINGO1 LMF1 LPP LTBP2 LTBP3 LZTR1 MAN2B1 MANBAL MAP2K6 MAP7 MCM2 MCM5 MCRIP2 MED13 METRN MGAT4B MGLL MGRN1 MMP17 MOSPD3 MRPL23 MRPL52 MRPL55 MTMR9 MXRA5 MYEF2 MYH9 NAPRT NEFH NFAT5 NLGN2 NLGN3 NPC1 NPDC1 NPIPB3 NPW NRBP2 NSUN7 NUBP2 PAX5 PGAM2 PIGQ PIMREG PKN3 PLAC9 PLD3 PLEC PLEKHG3 PLEKHO2 PLOD1 PLXNA3 POR POTEE POTEJ PPP1R14A PPP1R16B PRKCSH PRRC2C PTDSS2 PTGIS PTK2B PTOV1 PTPRF PXDN PYCARD RAB42 RBM42 REXO1 RFNG RIPK3 RMND5B RNF123 RNPEPL1 RPL28 S100A14 S100A2 SART1 SDF4 SEC31A SELENON SELL SEMA4B SEMA5A SIGIRR SIPA1 SIRT7 SKIL SLC22A17 SLC26A11 SLC29A4 SLC2A12 SLC67A2 SORCS2 SPATA2 SPECC1 SULT1C4 TBC1D10B TBCD TBL3 TCIRG1 TET2 TLDC2 TLN1 TMED7 TMEM116 TMEM134 TMEM150A TMEM185B TMEM63A TNNC1 TOB2 TP53I11 TRIM11 TRIM17 TRO TSKU TTBK2 TWSG1 UNC45A UNK USP10 UTRN VASH1 VCAN VPS13C VWA1 WDR13 WT1 YY1AP1 ZC3HC1 ZMYM3 ZMYND15 ZNF106 ZNF276 ZNF311 ZNF467 ZNF574 ZNF579

Column: 41467_2025_62995_MOESM6_ESM.xlsx-Figure_1B-Only_in_Downregulated_after_recovery_530_genes
Genes (503): AARSD1 ABHD13 ABRAXAS2 ACP1 ACSL4 ACTR10 ACTR2 ADGRL4 ADIPOR1 ADK AFMID AHSA1 AIG1 AKAP12 AKR1B1 ALDH7A1 ALG5 ALKBH1 ALYREF AMH ANKRD53 ANLN ANO10 ANXA1 AOPEP AP3M1 APOBEC3C AQP1 AQR ARHGAP15 ARHGEF3 ARL8B ASF1B ASNS ATG10 ATG3 ATP5F1C ATP5MC2 ATP5MF ATP5MG ATP5PB ATP5PD ATP6V1E1 ATXN10 BABAM1 BAD BCL2L14 BFAR BOK BUB3 BUD23 C1orf159 C5orf22 C8orf33 CAMTA1 CAPN2 CCDC146 CCDC59 CCL3 CCNB1IP1 CCNDBP1 CCNG1 CCT3 CCT4 CCT6A CCT8 CD63 CDC45 CDC5L CDCA8 CDH3 CDK2AP2 CDKAL1 CDO1 CDSN CEBPG CEPT1 CFAP20DC CFAP36 CFDP1 CFI CGRRF1 CHCHD3 CHD1L CHMP4B CHN1 CHST9 CHTF8 CINP CLDN4 CLEC18A CLIC6 CLK3 CLNS1A CLP1 CLYBL CMC1 CMTM6 CNIH4 COCH COG5 COPS5 COPS6 COPS7A COPZ1 COX5B COX7A2L COXFA4 CPQ CPZ CRELD2 CRNKL1 CSE1L CSTB CTHRC1 CWC15 CYB5B CYC1 CYP7B1 CZIB DARS1 DCK DCTN6 DDAH2 DDX23 DENR DERA DHRS12 DHX40 DLGAP1 DNAJC8 DNLZ DPYD DSN1 DTD1 DUSP12 DYNC1I2 DYNLL1 DYNLT3 EBAG9 EBNA1BP2 ECI2 EED EFEMP1 EGFLAM EI24 EIF2B2 EIF2B3 EIF2S1 EIF3E EIF3L ELOC ELP4 EPHX4 ERAL1 ERH ERI3 ERMAP ESCO2 ESS2 EVA1A FABP5 FAM111B FAM133B FAM149A FAM204A FARS2 FASTKD5 FBXO11 FIBIN FIG4 FRG1 FRZB GABARAPL2 GCNA GCSH GGCT GINS2 GLRX3 GLUD1 GNB5 GOLM2 GSS GTF3A GTF3C6 GZMA HAUS1 HAUS2 HCCS HDAC3 HDHD2 HEATR3 HELQ HIBCH HIGD1A HIKESHI HMGB1 HMMR HNRNPA1 HNRNPA2B1 HNRNPC HNRNPD HSBP1 HTATSF1 HUS1 HYAL1 IAH1 IARS2 IFNAR1 IFNL1 IFNL2 IFT22 IFT43 IFT56 IGFBP1 ITGB3BP ITGBL1 IZUMO4 JKAMP KCNE5 KCNJ8 KNL1 KRCC1 KRT7 KRTCAP2 LAMTOR4 LARP7 LCP1 LLPH LPAR6 LSM3 LSM5 LURAP1L MACROH2A1 MED19 MED30 MEMO1 METTL1 MICU1 MICU2 MINPP1 MITD1 MMD MMP2 MORN2 MOXD1 MRPL1 MRPL13 MRPL20 MRPL33 MRPL47 MRPL51 MRPL9 MRPS10 MRPS15 MRPS31 MRPS5 MT1A MT1F MT1H MTRR MYCBP N4BP2L2 NAA10 NACA NACA2 NAE1 NALCN NAP1L1 NCAPG NCAPH NDUFA1 NDUFAB1 NDUFAF1 NDUFAF2 NDUFB1 NDUFB4 NDUFB6 NDUFB9 NDUFV2 NEK2 NFKBID NFU1 NGF NIF3L1 NLGN1 NOP10 NOTUM NPFF NPHP1 NPL NPM3 NSF NUCB2 NUDT15 NUF2 OLA1 OS9 OSGEP OXCT1 PAPSS1 PARL PCF11 PCNA PDCD10 PDCL3 PDLIM5 PDRG1 PEBP1 PERP PFDN4 PHAX PIGL PINX1 PLA2G15 PLEKHO1 PMF1 PNO1 PNPLA8 POLA1 POLR2H POLR2K PON2 POP4 POU3F2 PPID PPIH PPM1G PPP2CB PPP4R1 PRDX4 PRICKLE4 PRMT1 PROS1 PSMA7 PSMB1 PSMB6 PSMB7 PSMC1 PTRH1 PTS PUM3 RAB5IF RABGAP1 RAD51AP1 RAN RANBP1 RARS1 RBIS RBM17 RBM34 RCN2 RETREG1 RGS5 RLF RMP24 RNASEH1 RNF115 RNF34 RNF5 RPL22 RPL39L RPL41 RPSA2 RRM1 RSPRY1 RSRC2 RTN4 RTRAF RXYLT1 S100A8 S100PBP SARNP SCFD1 SCFD2 SCRG1 SCYL2 SDF2 SDHC SEC11C SEH1L SELENOT SERHL2 SERPINH1 SF3B6 SHISAL1 SKP1 SLC25A17 SLC27A5 SLC27A6 SLC35B1 SLC4A5 SLC66A3 SLC6A13 SMARCA1 SMARCAL1 SMNDC1 SNAPIN SNRPB2 SNUPN SNX17 SPAG7 SPARCL1 SPC25 SPOCK3 SPON1 SPTLC1 SRP9 SRSF3 SSR4 SSU72 ST6GALNAC5 STAG2 STEAP1 STEEP1 STK26 STMP1 STOML2 STRAP SUGT1 SUMO1 SURF1 SVIP SWI5 SYAP1 TACSTD2 TAF11 TAF13 TAF7 TARS1 TBCA TBCCD1 TDG TERF2IP THOC1 TIMM10 TIMM23 TIMM8B TIMMDC1 TLR1 TMED4 TMED7-TICAM2 TMEM126A TMEM126B TMEM128 TMEM147 TMEM14B TMEM14C TMEM183A TMEM217 TMEM230 TMEM256 TMEM52 TMEM97 TNF TNFRSF12A TNFRSF4 TNFSF9 TOMM6 TPI1 TRIM31 TRMT112 TSPAN2 TSTD1 TTC13 TTC27 TTC9C TUSC3 TXNDC17 TXNL4A UBA3 UBAC2 UBE2B UBE2E2 UBE2V2 UBXN1 UQCRB UQCRH UROD VBP1 VDAC3 VMP1 VPS4B VPS72 VTI1B WDR48 WDR70 WEE1 WNT2 WNT2B XRCC5 XRCC6 XRN2 YARS2 YIPF4 ZDHHC6 ZMAT2 ZNF410 ZNF432 ZNF438 ZNF461 ZNHIT1 ZSCAN32

Column: 41467_2025_62995_MOESM6_ESM.xlsx-Figure_1C-Name; 41467_2025_62995_MOESM6_ESM.xlsx-Figure_2C-Unnamed_0; 41467_2025_62995_MOESM6_ESM.xlsx-Figure_3E-Unnamed_0
Genes (42): BDNF CCL1 CCL13 CCL17 CCL2 CCL5 CCL7 CCL8 CSF1 CSF3 CXCL10 CXCL13 CXCL5 CXCL9 EGF FGF4 FGF6 FGF7 FGF9 GDNF HGF IGF1 IGFBP1 IGFBP3 IGFBP4 IL10 IL13 IL15 IL2 IL3 IL4 IL5 IL6 IL7 KITLG LIF MIF NTF3 NTF4 PGF TIMP1 TNFSF14

Column: 41467_2025_62995_MOESM6_ESM.xlsx-Figure_1E-Primed_gene_in_APOE3_astrocytes
Genes (560): ABCD1 ABCG1 ABTB2 ACP2 ACSBG1 ACSL5 ADAM15 ADAM17 ADAMTS3 ADAMTSL3 ADAP1 ADPGK ADPRH AFF1 AGRN AGTRAP AIM2 AK3 AKAP3 AMBRA1 AMER1 ANGPTL1 ANGPTL2 ANKEF1 ANKRD33B ANKRD45 ANO5 ANTXR2 AP1AR AP5B1 APOBEC3D APOBEC3G APOL1 APOL3 ARHGAP17 ARHGAP26 ARHGAP27 ARHGAP42 ARHGEF11 ARRDC2 ARRDC3 ASPHD2 AUTS2 BAHCC1 BATF2 BAZ2A BBX BCL2L13 BCL3 BCL6 BDKRB2 BET1 BHLHE41 BIRC3 BOC BRCA2 BRI3 BTG1 BTN3A1 BTN3A3 C11orf96 C17orf67 C19orf38 C1GALT1 C2orf66 C3AR1 C4A C4B CACNG8 CARD16 CARD6 CASP1 CASP10 CBLN3 CCDC160 CCDC71L CCDC88C CCL20 CCL4 CCL5 CCL8 CCNA1 CD34 CD38 CD81 CDC25B CDC42EP2 CDC42EP4 CDCP1 CEACAM1 CEBPB CEP350 CES2 CFAP54 CGNL1 CH25H CHMP5 CHST11 CLDN23 CLEC2B CLMP CMTR1 CNOT6L CNTNAP1 COXFA4L3 CPEB2 CPEB3 CPED1 CR1L CREBRF CRISPLD2 CSF1 CTSO CTSS CX3CL1 CXCL1 CXCL2 CXCL3 CXCL5 CXCL6 CXCL8 CYP2J2 DAPK2 DENND2D DGKE DHX58 DIAPH2 DLG3 DLL1 DOC2B DOCK9 DOP1A DUSP16 DUSP6 EGFR ELAVL2 ELOVL7 EPHB2 EPS8 ERAP1 EREG ERICH3 ETS2 ETV6 EXOC3L4 EXT1 F2RL2 FAM124A FAM135A FAM162B FAM241A FAM53A FANCM FAS FBXO31 FGD6 FKBP11 FLT3LG FMNL1 FNDC3A FOXN2 FRMD3 FRMD4B FYCO1 FZD5 GABRE GALM GATA3 GBP4 GCA GCNT2 GCNT4 GJD3 GLI3 GLRX GOLM1 GPD2 GPR180 GPR63 GRAMD1B GRAMD2A GRK5 GSAP GYPC HACD4 HAVCR2 HDAC9 HERC6 HEXD HGF HINT3 HIVEP1 HIVEP2 HK2 HLA-DOB HLA-E HNF4G HPSE HSH2D IER5 IFI30 IFI44 IFI44L IFIH1 IFIT2 IFITM1 IFITM3 IFNLR1 IKBKE IKZF2 IL15RA IL18R1 IL1B IL1RN IL34 IL4I1 IL4R IL6 IL6ST IL7 INAVA INO80D IRAK2 IRF2BPL ISOC1 ITGA2 ITM2B JADE2 KCNA1 KCNN3 KCNS1 KDM2A KDR KIAA0040 KIAA0513 KLF11 KLF5 KYNU L1TD1 L3MBTL4 LACC1 LAG3 LAMA3 LGALS9 LGMN LHFPL1 LHFPL6 LIFR LMO2 LMO4 LOC728743 LPAR1 LPIN2 LRCH1 LRP10 LRRC1 LRRC4C LRRN2 LRRN3 LYN LYSMD2 MAFB MAML2 MANEA MAP2K6 MAP3K8 MAX MB21D2 MCOLN2 MDM2 MECOM MED13 MED13L MEF2C METTL4 MGLL MICALL2 MID2 MIS18BP1 MRPL44 MSC MT1M MTF1 MVB12A MYCBP2 N4BP2L1 NAMPT NAPA NCOA2 NCOA7 NECAP1 NEK8 NEMP1 NEO1 NFAT5 NFE2L2 NFE2L3 NFKB2 NFKBIA NFKBIZ NIBAN1 NINJ1 NLGN2 NOD2 NPAS2 NPIPB3 NRG2 NRIP1 NSUN7 NT5C3A NT5E NTN1 NTNG2 OAS1 OAS2 OAS3 ODF2L OGFRL1 P2RX4 PARP10 PARP11 PARP9 PAX3 PAX5 PCDH17 PCDH7 PCMTD1 PCNX1 PDE10A PDE4B PDGFRL PDXK PDZD2 PELI1 PEX11B PHACTR1 PHACTR4 PHC3 PIGV PIKFYVE PIM3 PIWIL4 PLA1A PLAAT3 PLCG2 PLEKHO2 PLLP PLVAP PLXNA2 PML PNRC1 PODXL PPP4R4 PRDM8 PRMT2IP PROX1 PRRC2C PSEN2 PSMA6 PSMB9 PSMF1 PTGER2 PTGIR PTGS2 PTK2B PTN PTX3 QSER1 RAB20 RAB39A RAB42 RABGAP1L RAMP1 RARRES1 RASGEF1B RASSF4 RASSF5 RBM11 RBM43 RBM47 RDX REL RELL1 RESF1 RET RFFL RFX5 RGMB RIC1 RICTOR RIMS2 RIPOR2 RIPOR3 RMI1 RNASEL RND3 RNF111 RNF13 RNF144B RORA RORB RRAD RSAD2 RTP4 RUMY1 RUNX3 SACK1B SAMD9 SAMD9L SAT1 SAV1 SCARB2 SCIN SDF4 SDHA SELE SELENOO SEMA4D SERPING1 SERTM2 SGPP2 SH2B3 SIDT1 SLAMF8 SLC15A3 SLC16A1 SLC1A3 SLC25A30 SLC25A37 SLC26A11 SLC2A12 SLC2A13 SLC43A2 SLC43A3 SLC6A6 SLC9A8 SLCO3A1 SLCO5A1 SMCHD1 SMIM14 SMTNL1 SOBP SOCS1 SOD2 SOS1 SOX11 SOX7 SPAG1 SPATA13 SPRY4 SPSB1 SPTLC2 SQOR SRGAP2 SRGAP2B SRGAP2C ST3GAL2 ST6GAL1 ST8SIA4 STAMBPL1 STAP2 STARD10 STAT1 STX11 STX17 SULT1C4 SUSD6 SYCP2 SYNPO2 TACR1 TAPBP TARBP1 TASOR2 TBK1 TCF4 TCIM TCIRG1 TENT4A TENT4B TENT5C TET2 TFRC THEMIS2 TIPARP TJP2 TLE4 TLR2 TLR3 TMEM123 TMEM140 TMEM171 TMEM179B TMEM229B TMEM268 TMEM60 TNFAIP3 TNFAIP6 TNFRSF10A TNFRSF14 TNFRSF18 TNFRSF9 TNFSF13B TNFSF18 TNIP1 TRAF3 TRANK1 TREX1 TRIL TRIM34 TRIM38 TRIM47 TRIM5 TRIM56 TRPA1 TSKU TTBK2 TXNIP TYK2 TYMP TYSND1 UBA7 UBD UBE2L6 UBE2O UHMK1 USP28 USP6NL UVRAG VASH2 VCPIP1 VPS13C VSIG10L WDFY1 WHAMM WHRN WT1 WTAP WWC3 XAF1 YBX3 ZBP1 ZC3H12A ZC3H12C ZC3H4 ZCCHC2 ZFHX2 ZFHX4 ZFP36L1 ZFP36L2 ZFYVE26 ZMIZ2 ZNF106 ZNF107 ZNF189 ZNF217 ZNF273 ZNF311 ZNF462 ZNF804A ZNFX1

Column: 41467_2025_62995_MOESM6_ESM.xlsx-Figure_2E-Only_in_Up_by_Aβ42_before_priming_1089_genes
Genes (1069): A2M ABHD17A ABL1 ACBD7 ACO1 ACTA2 ADAM12 ADAMTS1 ADAMTS10 ADAMTS12 ADAMTS14 ADAMTS15 ADAMTS16 ADAMTS18 ADAMTS5 ADGRA2 ADGRA3 ADGRG6 ADM2 AEBP1 AFAP1L1 AFF3 AFG2A AGER AGO3 AHCY AK5 AKR1A1 AKR7A2 AKT1S1 ALDH4A1 ALK ALKBH7 ALS2 AMOTL2 ANKRD1 ANKRD52 ANKRD9 ANKS3 ANO4 ANOS1 ANXA2 ANXA5 APOL4 AQP3 ARF5 ARFGAP1 ARHGAP11A ARHGAP23 ARHGDIA ARHGEF1 ARHGEF10 ARHGEF4 ARHGEF40 ARID1B ARL10 ARL8A ARMC6 ARMCX6 ARMH4 ARSB ASB1 ASPM ASPN ATAD3A ATAD3B ATOSB ATP13A2 ATP8A2 AURKB B3GALT6 B4GALNT3 B4GALNT4 B4GALT2 BAK1 BASP1 BCAR1 BCAT1 BCL3 BCL7B BCORL1 BFAR BGN BICD2 BIRC5 BLOC1S4 BLTP2 BMPR1B BNC2 BOP1 BRAT1 BUB1 BUB1B BZW2 C11orf96 C12orf75 C19orf25 C1QL1 C1QTNF5 C1QTNF6 C1orf159 C2CD4C C8orf58 CACFD1 CACHD1 CACNB1 CACNB3 CAD CALB2 CALU CALY CAP2 CAPG CAPN1 CARHSP1 CARM1 CARNS1 CARS2 CAVIN1 CAVIN3 CBFB CBX2 CCDC137 CCDC3 CCDC61 CCDC80 CCDC85A CCDC9 CCNA2 CCNB1 CCNB2 CCNJL CCNQ CD151 CD24 CD276 CD9 CDC20 CDC42EP1 CDCA3 CDCA4 CDCA5 CDCA8 CDH2 CDH24 CDH5 CDK1 CDK5R1 CDKN1C CDX1 CELSR1 CEMIP CENPA CENPB CENPE CENPF CENPH CENPM CENPV CENPW CEP55 CERK CFAP410 CFAP90 CFL1 CHAC1 CHD3 CHRM3 CHST3 CHST6 CIB2 CILP2 CISH CKB CKS1B CLEC18B CLIP2 CLN8 CLSTN2 CMTM4 CNIH2 CNR1 CNTN1 CNTN5 CNTNAP2 CNTROB COL10A1 COL11A1 COL12A1 COL14A1 COL16A1 COL18A1 COL26A1 COL2A1 COL3A1 COL4A1 COL4A2 COL4A4 COL5A1 COL5A2 COL6A3 COL8A1 COL8A2 COL9A2 COL9A3 COLGALT1 COMMD7 COPZ2 CPNE5 CPZ CRABP2 CRACD CRACDL CRIP2 CROCC CRY1 CRYBB1 CSDC2 CSF1R CSGALNACT2 CSNK1G2 CSPG4 CTNNA2 CTNND2 CTTNBP2 CTU1 CTXN1 CXCL14 CXXC5 CYB5B CYB5R3 CYP20A1 CYTH3 CYTL1 DACT1 DAPK3 DAZAP1 DBN1 DBNDD1 DCHS1 DDAH2 DDR2 DDX39A DEF8 DEPDC1 DES DEXI DFFB DGCR6L DGKI DIO2 DIO3 DIP2B DIP2C DIRAS1 DLGAP5 DLK1 DMC1 DNLZ DNMT3B DOHH DPP9 DPY19L1 DPYSL3 DPYSL4 DRAXIN DRP2 DSP DTYMK DYSF E2F7 E2F8 EBF4 EDIL3 EDN1 EEF1A1 EEF1B2 EEF1G EEF2 EEF2K EFHD1 EFNA2 EFR3B EGR2 EHD2 EIF3A EIF3I EIF4B EIF4EBP1 EIF4H ELFN1 ELFN2 ELN EMILIN1 EMP2 ENAH ENPP1 ENTPD7 ENTREP1 EPHA3 EPHB3 EPN1 ERF ERG ESPL1 ESYT1 ETS1 EVL EXTL1 EZR F13A1 FAAP100 FABP7 FAM110A FAM168B FAM171A2 FAM229A FAM50A FAM53C FAM89A FAM89B FAP FARP1 FAXC FBL FBLL1 FBN1 FBN2 FBXO17 FGD1 FGF13 FGFBP3 FGFR3 FIBCD1 FLNA FMNL3 FNDC1 FNDC4 FOS FOXK2 FOXM1 FOXS1 FRAS1 FRMD6 FRMD8 FSCN1 FSTL1 FSTL3 FTSJ1 FURIN GABRA5 GADD45B GADD45GIP1 GALNT1 GALNT13 GALNT16 GALNT17 GAN GAP43 GAS2L3 GASK1B GATAD2A GDF10 GDF6 GJA1 GJA3 GJB2 GLIS2 GLS GNAS GNB2 GPC1 GPC4 GPR132 GPR137C GPR153 GRIK4 GSTP1 GTPBP6 GTSE1 GUCY1A1 GUCY1A2 GUCY1B1 GUK1 GXYLT2 H1-10 H2AX H2AZ1 HAPLN3 HCFC1R1 HDAC9 HDGFL2 HDLBP HES4 HES6 HGH1 HGS HIVEP1 HJURP HMCN1 HMGA1 HMGB2 HMGB3 HMOX2 HNRNPA0 HNRNPAB HNRNPH1 HOMER3 HOPX HRAS HRH1 HS3ST1 HSD3B7 HSPA12A HSPB1 HSPBP1 HSPG2 HTR1D IBSP ICAM3 IDH2 IER2 IER3 IER5L IFITM10 IGFL3 IGSF3 IL16 IL17D IL21R IL33 ILDR2 IMP4 INAFM1 INCENP INF2 INHBA INHBB IPO4 IQCK IQGAP3 IRS4 ISLR ISLR2 ISYNA1 ITGA11 ITGA4 ITGA7 ITGAE ITGAV ITGB1 ITGB4 ITGB5 ITGB6 IVNS1ABP JAG2 JUNB KANK4 KCNF1 KCNG1 KCNH1 KCNK6 KCTD7 KIAA1549L KIF14 KIF15 KIF18B KIF1C KIF20A KIF22 KIF26B KIF2C KIF3C KIF4A KIFC1 KIFC3 KIRREL1 KLF16 KLF2 KLF6 KLHDC1 KLHL30 KMT5A KNL1 KPNA2 KXD1 LDLRAD4 LEF1 LEFTY2 LFNG LGALS1 LHX2 LIF LIG3 LIMK2 LINGO2 LMCD1 LMNA LMNB1 LMNB2 LOX LOXL1 LOXL2 LPAR2 LRATD2 LRP1 LRP3 LRRC15 LRRC3 LRRC8A LRRC8E LRRN1 LSM4 LTBP2 LTBP4 LUM LUZP2 LYPLA2 LYSMD4 MAD1L1 MAD2L1 MAD2L2 MAEA MAF1 MAGEH1 MAP1LC3A MAP1S MAP2K2 MAP3K10 MAP3K4 MAP3K6 MAP3K7CL MAP4 MAPK3 MARCKS MARVELD1 MAZ MBD3 MCM2 MCOLN3 MCRIP1 MDFI MED10 MED12L MEIS3 METRN MEX3A MEX3B MEX3D MFAP2 MFAP5 MFSD2A MGP MIB2 MIDN MIER2 MKI67 MLXIP MMP11 MMP14 MMP15 MMP16 MMP17 MMP8 MOSPD2 MPST MRC2 MRGBP MRPL14 MRPS12 MSN MTCL2 MTFR1 MTFR2 MXRA5 MYBL2 MYL6 MYL9 MYO1D MYRF MZT2A MZT2B NAALADL2 NAB2 NACAD NACC1 NAGK NALCN NANS NCAPH NCLN NCOA5 NCS1 NDC80 NDST1 NDUFAF8 NEGR1 NEK2 NELL1 NELL2 NEURL1B NFIX NFYA NICOL1 NKAIN2 NKAIN3 NKX6-2 NLE1 NLGN3 NME2 NME4 NNAT NOCT NOG NOLC1 NOP53 NOP56 NOTCH1 NOTCH3 NOTUM NPFFR2 NPW NPY NPY1R NR4A1 NRGN NSD2 NT5C3B NT5DC2 NTM NTN1 NTRK3 NUBP2 NUDT1 NUF2 NUMBL NUP188 NUPR1 NUSAP1 NXPH4 NXT1 OLFML2A OPCML ORAI2 ORC1 OSBPL10 OSBPL8 OSGIN2 OST4 P3H4 PADI2 PAFAH1B3 PAK4 PALD1 PALM PANK3 PARD6G PCDH1 PCDH10 PCDH19 PCLAF PCOLCE PCSK1N PDGFB PDGFRB PDLIM2 PDLIM4 PDZRN3 PEA15 PFN1 PGAM2 PHETA1 PHGDH PHLDA2 PHLDA3 PHPT1 PHTF2 PIEZO1 PIEZO2 PIGQ PIM1 PIMREG PIPOX PITPNM3 PKN1 PLA2G15 PLAU PLCD3 PLCXD3 PLEC PLEKHG5 PLEKHO1 PLIN3 PLK1 PLP1 PLPP4 PLPPR3 PLXDC2 PMEPA1 PMM1 PMP2 PMP22 PNMA8B PNP POC1A PODNL1 PODXL POFUT2 POFUT4 POLG POLR2E POLR3D POMK POPDC1 POSTN POTEE POTEJ PPDPF PPP1R10 PPP1R14B PPP1R15A PPP1R18 PPP1R35 PPP2R1A PRADC1 PRC1 PRDX5 PRKAR2A PROX1 PRR11 PRR36 PRR5 PRR7 PRRX1 PRSS23 PRSS35 PTBP1 PTDSS1 PTDSS2 PTGIS PTK7 PTMS PTP4A1 PTPRF PTPRK PTTG1 PUS1 PXDC1 PXDN PXMP2 PXN PYCR1 PYGL RAB33A RAB3B RAB40C RAC3 RACGAP1 RACK1 RALY RANGAP1 RARA RARRES2 RASL11B RASSF1 RASSF2 RAVER1 RBM38 RBM42 RBP1 RCN3 RDH11 REEP1 RELN RFLNB RFNG RFTN1 RGS9 RHOB RHOC RHOD RILPL1 RNASE4 RNF122 RNF126 RNF187 RNH1 RNPEPL1 ROBO2 RPL10 RPL10A RPL12 RPL13 RPL13A RPL22L1 RPL23 RPL29 RPL3 RPL32 RPL4 RPL5 RPL6 RPL7 RPL7A RPL8 RPLP0 RPRM RPS10 RPS14 RPS19BP1 RPS2 RPS23 RPS3 RPS3A RPS4X RPS5 RPS6 RPS6KA4 RPS8 RPSA RPUSD1 RTKN2 RTL1 RTL8C RTN4R RUBCNL RUNX1 RUVBL2 RXFP1 S100A10 S100A4 S100A6 SAC3D1 SACK1G SAMD5 SAPCD2 SBK1 SBNO2 SCARA3 SCN9A SDC1 SEC16A SELENOW SEMA7A SEPTIN5 SERINC2 SERPINH1 SERTAD4 SF1 SFPQ SFRP4 SGCD SGO2 SH2D5 SH3BGRL3 SH3BP4 SH3GL1 SH3PXD2A SHISAL1 SHMT2 SIGLEC15 SIRT2 SIRT6 SIVA1 SKA1 SLC10A4 SLC14A1 SLC20A1 SLC25A1 SLC25A25 SLC25A6 SLC29A1 SLC29A4 SLC2A13 SLC35B2 SLC35C1 SLC35D4 SLC35F1 SLC36A1 SLC36A4 SLC38A12 SLC45A2 SLC60A2 SLC75A1 SLIT3 SMARCA4 SMARCC1 SMCO4 SMG5 SMG9 SMIM10L2B SMIM43 SMTN SMYD3 SNAPC2 SNCAIP SND1 SNRNP25 SNRPA SNRPA1 SNRPB SOCS3 SORCS2 SOX11 SOX4 SPAG5 SPATA2 SPECC1 SPTBN2 SRM ST6GAL2 ST6GALNAC6 ST8SIA1 ST8SIA4 ST8SIA6 STK17B STK25 STK32B STMN2 STMN3 STX10 SULF1 SWAP70 SYDE1 SYDE2 SYNPO SYT12 SYTL5 TACC3 TAGLN TAGLN2 TBC1D12 TBC1D2 TCF3 TCOF1 TDG TEAD4 TENM3 TENT5B TGFBI TH THBS2 THBS3 THOP1 THY1 TIGD5 TIMM13 TIMM50 TIMP2 TINCR TK1 TLN2 TLNRD1 TMED3 TMED9 TMEFF1 TMEM117 TMEM120B TMEM160 TMEM169 TMEM170B TMEM200C TMEM216 TMEM250 TMEM81 TMEM86B TMPO TMSB15A TMTC2 TNC TNFRSF10D TNFRSF12A TNPO2 TOMM40 TOP2A TOX3 TPM2 TPPP3 TPST2 TPX2 TRAF4 TRAF7 TRAK2 TRIM28 TRIM46 TRIM65 TROAP TSPAN9 TSPO TTC3 TTYH3 TUBA1A TUBA1B TUBA1C TUBB TUBB2A TUBB2B TUBB3 TUBB4B TUBB6 TXNDC16 TXNDC5 U2AF2 UBA52 UBAP2 UBE2C UBE2E2 UBE2S UBE3D UBE4B UBL4A UBQLN4 UBTD1 UCK2 UGT8 UHRF1 ULK1 UNC45A VARS1 VASH1 VASH2 VCAN VIM VLDLR VPREB3 VPS37B VPS37C VPS53 VWA1 WDR62 WFDC1 WNK1 WNK2 WNT11 WNT2 WSB2 YBX1 YIF1B YKT6 ZBED4 ZBTB17 ZBTB3 ZBTB45 ZBTB5 ZBTB7A ZFPL1 ZMYND10 ZMYND19 ZNF280B ZNF358 ZNF444 ZNF469 ZNF48 ZNF536 ZNF579 ZNF581 ZNF668 ZNF697 ZNF70 ZNF764 ZNF771 ZNF775 ZNF783 ZNF784 ZNF786 ZNF837 ZNF850 ZNF853 ZNF865

Column: 41467_2025_62995_MOESM6_ESM.xlsx-Figure_2E-Overlapped_genes_375_genes
Genes (370): AARS1 ABCB5 ABR ACACA ACAT2 ACLY ADCY8 ADISSP ADM AGAP3 AGPAT4 AGTR1 AHNAK2 ALX1 AMDHD2 ANGPTL2 AP1AR AP1S2 AP3D1 AP3M2 AP5Z1 ARHGAP24 ARL4C ARL8B ARMC9 ARPP21 ASB13 ATP13A3 ATP6V0C ATP6V0D1 ATP6V0D2 ATP6V1B2 ATP6V1C1 ATP6V1F ATP6V1G1 AVPI1 B3GALT1 B4GALT5 BAG1 BAIAP2 BEAN1 BHLHE40 BLOC1S3 BORCS6 BRI3 C21orf91 C2CD4A CADM1 CAMKK1 CAPN10 CBARP CC2D1B CCDC51 CDC25B CDK20 CDK4 CDKL2 CEMP1 CERS1 CHKA CIC CITED4 CKLF CKS2 CLCN5 CLCN6 CLCN7 CLN6 CLTA CLTCL1 CMTM3 CMTM7 CNIH3 COA7 COPRS CPEB1 CTNS CTSH CXCL12 CYP51A1 CYSTM1 DAB2 DCAF4 DDIT4L DDX11 DHCR24 DHCR7 DOK5 DUS3L DUSP3 DVL2 DYRK3 EBP EDNRB EEPD1 EFNA3 EGLN2 EHMT2 ELOVL6 ENO2 ENOPH1 ENTREP3 EPG5 EPS15L1 FABP3 FADS1 FADS2 FAM117A FAM174C FAM222A FAM76A FASN FDFT1 FDPS FEN1 FLCN FLYWCH1 FMN1 FNIP1 FNIP2 FRMD5 FZD8 GDF15 GEM GET4 GIPC1 GM2A GNPDA1 GPR137B GPR85 GPRC5B GPX4 GSK3B GTF2H1 HAGHL HDAC5 HMGCR HMGCS1 HMGXB3 HNRNPF HS1BP3 HSD17B14 HSD17B7 HSDL1 IDH1 IDI1 INSIG1 IRAK1 ITPKB ITPR3 JUND KCNS3 KDSR KHSRP KLF4 KLHL24 LCNL1 LDLR LIMK1 LIPG LITAF LONP1 LONRF1 LPIN1 LRFN3 LRFN4 LRRC32 LSS MAF MAFG MARCHF9 MBP MCHR1 MCOLN1 MCRIP2 METRNL MGLL MID1IP1 MIMS1 MLLT1 MLPH MLST8 MMAB MN1 MNT MREG MRM1 MSMO1 MVD MVK MYO1E NANP NCR3LG1 NDP NEK6 NEU1 NOAZFP NPC1 NSDHL PALMD PANK1 PCSK9 PCYT2 PDP1 PDP2 PDXK PELP1 PER3 PFKFB2 PFKFB4 PGAP6 PGP PGPEP1 PHF23 PI4K2A PIAS4 PIM3 PIP4K2A PIP4P1 PLA2G3 PLCG2 PLEKHF1 PLEKHM1 PLEKHM2 PLEKHO2 PLLP PNMA6A PNPLA3 PPARD PPARGC1B PPAT PPP1R37 PPP1R3B PPRC1 PRDM16 PRMT2IP PTPN23 PTPRB PTPRE PTPRR RAB29 RAB32 RAB3A RAB3IL1 RAI1 RALA RASL10B RGS16 RGS3 RHOQ RIMOC1 RIPOR1 RIT1 RITA1 RNF144A RNF157 RNF185 RPF2 RPP25 RRAGC RRAGD RRP1 RRP9 RRS1 SC5D SCAMP4 SCD SDCBP SEPTIN3 SERINC5 SGK1 SH3BP1 SH3BP5 SIK1 SIRAL2 SLBP SLC11A2 SLC16A13 SLC17A5 SLC25A13 SLC2A3 SLC2A6 SLC35F5 SLC35F6 SLC38A1 SLC38A7 SLC43A1 SLC43A3 SLC4A2 SLC61A1 SLC66A1 SLC6A6 SLC6A8 SLC71A1 SLCO4C1 SNN SNTA1 SNX30 SNX8 SPART SPATC1L SPHK1 SPIRE1 SPNS1 SPRING1 SPSB1 SQLE SQSTM1 SREBF1 SREBF2 ST6GAL1 STAM STARD9 STC2 STRIP2 STX3 SYNE3 SYT14 SYT7 TAF6L TAMALIN TBC1D20 TCEAL9 TEX10 TFRC TIMM44 TLCD3A TM4SF19 TMC6 TMEM158 TMEM192 TMEM26 TMEM97 TNFSF9 TNS3 TOLLIP TOM1 TP53INP2 TPRG1L TPRN TRAPPC2L TRIB3 TRIM11 TRIM47 TRPM7 TSC1 TSPAN10 TULP4 UAP1L1 ULK3 UPP1 USF2 USP32 USP36 UTP25 VAC14 VASN VAT1 VPS18 WBP2 WDR81 XYLT1 ZBTB2 ZCCHC14 ZDHHC8 ZNF316 ZNF616 ZNF622 ZNF672 ZSWIM8

Column: 41467_2025_62995_MOESM6_ESM.xlsx-Figure_2E-Only_in_Up_by_Aβ42_after_priming_1696_genes
Genes (1636): ABCA1 ABCA13 ABCA6 ABCA7 ABCA9 ABCB6 ABCB9 ABCC1 ABCC3 ABCC4 ABCD1 ABCF1 ABCG1 ABHD14B ABHD15 ABHD4 ABHD6 ABI3BP ABRACL ACACB ACAP2 ACAT1 ACBD5 ACO2 ACOT1 ACP2 ACP5 ACSBG1 ACSF2 ACSF3 ACSL1 ACSL3 ACSM5 ACSS1 ACSS2 ACSS3 ACVR1B ACVR2B ACYP2 ADA ADAM15 ADAM17 ADAM28 ADAM8 ADAMTSL3 ADAT2 ADCK1 ADCY2 ADD3 ADGRB3 ADGRG1 ADGRL1 ADIPOR2 ADORA2B AGFG2 AGRN AGTRAP AK7 AKAP1 AKAP8L AKR1B1 AKR1C1 AKR1C3 ALDH1A1 ALDH1L1 ALDH3B1 ALDOA ALDOC ALG3 ALKBH1 ALOX15B ALX3 AMBRA1 AMD1 AMPD3 ANGPT2 ANGPTL1 ANK2 ANKDD1A ANKHD1-EIF4EBP3 ANKRD10 ANKRD12 ANKRD28 ANKRD33B ANKRD34A ANO5 ANPEP AOC2 AP1S3 AP5B1 APCDD1 APH1A APH1B APLN APOBEC3G APOC1 APOE APOL1 APOL2 ARAP1 ARFGEF2 ARHGAP12 ARHGAP20 ARHGAP27 ARHGEF10L ARHGEF11 ARHGEF18 ARHGEF3 ARHGEF5 ARL4A ARMCX1 ARRDC2 ARSL ASAH1 ASAP3 ASB6 ASF1A ASIC1 ASPHD2 ASPNAT ASPSCR1 ASXL2 ATF1 ATG3 ATIC ATP1A1 ATP1A2 ATP1A3 ATP1B1 ATP2B1 ATP6AP1 ATP6V0A1 ATP6V0B ATP6V0E1 ATP6V1A ATP6V1D ATP6V1E1 ATP6V1H ATP8A1 ATRAID ATXN2L AUH B2M BAALC BACE2 BAHD1 BAZ1B BBS5 BBS9 BCAM BCAN BCDIN3D BCL2 BCL2L1 BCL2L11 BCL2L13 BCO1 BDH1 BDH2 BDKRB2 BEX2 BHLHE41 BIN1 BLOC1S6 BLVRB BMF BOD1 BRCA2 BSG BST2 BTC BTN3A1 BTN3A2 BTN3A3 C1QTNF1 C1R C1S C1orf21 C20orf96 C3 C3AR1 C6orf47 C7 C9orf40 CA11 CA12 CAB39L CABLES1 CADM3 CADM4 CALCOCO2 CAMK2D CAMK2N1 CAND2 CAPN15 CARD16 CARD19 CASP1 CASP4 CAVIN4 CBFA2T2 CBLL1 CBR1 CBX6 CBX7 CCDC106 CCDC163 CCDC69 CCDC85B CCDC86 CCDC93 CCDC97 CCL28 CCL5 CCN5 CCNA1 CCNG1 CCNH CD164 CD320 CD36 CD38 CD40 CD47 CD63 CD68 CD7 CD74 CD81 CD82 CDC42EP2 CDC42EP4 CDCP1 CDH23 CDH4 CDK18 CDK8 CDKAL1 CDKL3 CEBPB CEBPZ CELF2 CELF6 CELSR2 CEND1 CEP250 CEP57 CERS4 CERT1 CES2 CFB CGN CGRRF1 CH25H CHCHD10 CHCHD3 CHCHD4 CHD6 CHI3L2 CHIC1 CHMP1B CHMP2B CHN1 CHN2 CHRDL1 CHRNA9 CHST9 CIAO2A CIART CILP CIMAP1B CIMAP3 CIPC CISD1 CISD2 CLCN4 CLDN11 CLDN12 CLDN23 CLEC2B CLIP4 CLMP CLN3 CLP1 CLU CLUH CLYBL CMBL CMTM8 CMTR2 CNDP2 CNNM2 CNNM3 CNPY3 CNTFR CNTN3 CNTNAP1 COA6 COLEC12 COLGALT2 COMMD5 COPS8 COQ8A COQ9 CORO1B COX10 COX14 COX5B COX7B COXFA4L3 CP CPD CPEB2 CPEB4 CPNE7 CPNE8 CPT1A CPVL CREBL2 CREBRF CREG1 CRLF1 CRTAP CRYAB CSF1 CSGALNACT1 CSK CST3 CSTB CSTF1 CTDP1 CTSA CTSD CTSK CTSL CTSS CUL4B CUL9 CUTA CXCL16 CXXC4 CYB5R1 CYB5R5 CYBRD1 CYGB CYP27A1 CYP2C8 CYP2U1 CYP4V2 CYRIA CYSRT1 CYTIP DAAM2 DAGLA DAZAP2 DBI DBP DDB2 DDIT3 DDIT4 DDX24 DDX28 DDX55 DENND10 DENND2D DENND4B DENND4C DEPTOR DGAT2 DGKE DGKG DGLUCY DHDDS DHRS13 DHRS3 DHX32 DHX35 DHX36 DHX58 DIS3L DLAT DNAJC13 DNAJC8 DNASE2 DNER DNPEP DOCK11 DOCK4 DPEP1 DPP4 DPP7 DPT DPYSL2 DTNA DTNBP1 DTX1 DUSP10 DUSP2 DUSP23 DUSP4 DUSP6 DYNC2H1 E2F6 EBF1 EBI3 ECE2 ECHDC1 ECHDC2 ECI1 EDEM1 EDN3 EEA1 EEIG1 EFHD2 EFR3A EGF EGFL7 EIF1B ELF1 ELOVL4 ELOVL5 ELP3 EMC3 EMC7 ENPP2 ENPP5 EPAS1 EPB41 EPB41L4B EPHA4 EPHA5 EPHA7 EPOR ERBIN ERG28 ERMP1 ERO1A ERP29 ESCO1 ESF1 ESR2 ESRRA ETFB ETNK2 ETNPPL ETV1 ETV5 EVA1A EVA1C EVC EVI2A EXOC1 EXTL3 EYA1 EZH1 F10 FAAP24 FABP4 FAH FAHD1 FAIM2 FAM110B FAM111A FAM124A FAM13A FAM174B FAM181B FAM20C FAM217B FAM234B FAM53B FARSA FASTKD2 FAXDC2 FBLN1 FBLN2 FBXL14 FBXO10 FBXO2 FBXO32 FBXO41 FBXO6 FCGRT FCRLB FDX1 FGF11 FGFR4 FJX1 FKBP5 FLACC1 FLVCR1 FLVCR2 FMNL2 FMO4 FN3K FNDC10 FOXG1 FOXN2 FOXO1 FOXO6 FOXRED2 FRAT2 FREM1 FRK FRZB FTH1 FTL FUCA1 FUCA2 FZD1 G6PD GAA GABARAP GAL GAL3ST3 GALE GALNS GAREM2 GAS7 GATA3 GBA1 GCH1 GCHFR GCLC GCNT3 GET3 GGA2 GGNBP2 GGT1 GGT5 GGT7 GHITM GID4 GIGYF1 GIGYF2 GIN1 GLB1 GLIPR1L2 GLMP GLOD4 GLRX GLRX2 GLRX5 GLUL GMPR GNG7 GNPTG GOLGA4 GOLIM4 GOLM1 GOT1 GPAT3 GPATCH3 GPHN GPM6A GPNMB GPR137 GPRASP3 GPRC5A GRAMD1B GRAMD4 GRB10 GREB1 GRIA2 GRIN2A GRINA GRK4 GRK5 GRN GRTP1 GSDMD GSR GSTM4 GSTO1 GTF2IRD1 GUF1 GUSB GYPC H1-2 H2AC25 H2AC6 H2BC11 H2BC12 H2BC21 H2BC5 HBP1 HCN2 HDHD3 HEBP1 HERC5 HERC6 HESX1 HEXA HEXB HEXIM2 HEY1 HFE HIF1A HIGD2A HINFP HINT3 HIP1R HIPK2 HK2 HLA-A HLA-B HLA-C HLA-DMA HLA-DPA1 HLA-DRB1 HLA-E HLA-F HLA-G HMGA2 HMGCL HMOX1 HPGD HPS1 HPS3 HPS4 HPSE HS2ST1 HSBP1L1 HSPA14 HSPA4 HSPA9 HSPBAP1 HTATIP2 HUNK ICAM1 IDH3A IDO1 IER5 IFI16 IFI27 IFI30 IFI35 IFI44 IFI44L IFI6 IFIH1 IFIT2 IFITM1 IFITM2 IFITM3 IFNLR1 IFRD1 IGDCC3 IGDCC4 IGF2R IGFBP6 IGFBPL1 IL11RA IL15RA IL17RD IL18R1 IL1R1 IL4R IL6R ILRUN IMP3 INKA1 INSYN2B IP6K3 IPO13 IQGAP2 IRAK2 IRAK3 IRF2BPL IRF7 IRS2 ISCA2 ISCU ISG15 ISG20 ITFG1 ITGA10 ITGB2 ITPRIP JADE2 JAGN1 JAKMIP2 JMJD1C JRK KANK1 KANK2 KAT5 KATNAL2 KAZALD1 KBTBD6 KBTBD7 KCNAB2 KCNE4 KCNJ2 KCNMA1 KCNN3 KCNQ5 KCTD12 KDM2B KDR KIAA0319L KIAA0513 KICS2 KIF1A KITLG KLF11 KLF15 KLHDC8B KLHL21 KLHL22 KLHL29 KLHL41 KLRC3 KLRD1 KLRG1 KNDC1 KYAT1 L1TD1 LACTB LACTB2 LAGE3 LAMA1 LAMP1 LAMP3 LAMTOR3 LAP3 LARGE1 LARP1 LARP4 LDAH LDB1 LDHB LDLRAD3 LGALS3 LGALS3BP LGALS8 LGALS9 LGALSL LGI3 LGMN LHFPL2 LHFPL6 LIFR LIMD1 LIPA LIPT1 LIPT2 LMAN2 LMO2 LMTK3 LOC728743 LPCAT3 LPIN2 LRATD1 LRFN5 LRMDA LRP5 LRP8 LRPAP1 LRPPRC LRRC37B LRRC58 LRRC61 LRRC66 LRRN4CL LSM14B LY6E LY96 LYN LYNX1 LYPLAL1 LYRM2 LYSET LYST LZTS2 M6PR MADD MAFB MAGEL2 MAMDC2 MAN1C1 MAN2A1 MANBA MANEAL MANSC1 MAOA MAP2K6 MAP3K9 MAPK10 MAPK13 MAPK8IP2 MAPKAPK3 MARCHF8 MARS2 MARVELD3 MAT2A MATN2 MAX MBOAT7 MCCC1 MCF2 MCFD2 MCOLN2 MCTP1 MDGA1 MDH1 MDK MED28 MED9 MEIS1 MELTF MERTK MESP1 METTL13 METTL25B MFAP4 MFHAS1 MFSD1 MGA MGME1 MGST1 MGST2 MICAL3 MICB MID1 MIEF1 MIGA2 MIIP MIPEP MITD1 MLH3 MLKL MLLT6 MME MMP13 MMP7 MORC2 MOSPD1 MPG MPZ MR1 MRFAP1L1 MRO MROH6 MRPL15 MRPL2 MRPL27 MRPL34 MRPL40 MRPL44 MRPL50 MRPS18B MRPS30 MRPS5 MSANTD3 MSANTD4 MST1 MSX2 MTCH2 MTCL3 MTFP1 MTHFR MTMR14 MTMR4 MTSS2 MTUS1 MUL1 MX1 MX2 MXI1 MYH14 MYLIP N4BP2L1 NAA40 NAGLU NAGPA NAGS NAMPT NAPA NAPRT NARS1 NAV2 NBPF14 NCBP2AS2 NCK1 NCOA4 NDN NDRG1 NDUFAF4 NDUFS7 NEBL NEFM NEK8 NEMP1 NFATC4 NFE2L1 NFKBIE NFKBIL1 NFX1 NHERF1 NHLRC3 NINJ1 NINL NLRC5 NMI NOL3 NOL8 NOP10 NOP14 NPAS1 NPAS2 NPAT NPC2 NPIPA1 NPIPA5 NPIPB3 NPIPB4 NPIPB5 NPTX2 NPTXR NQO1 NR1D1 NR1D2 NR2F1 NR2F2 NR3C2 NRCAM NRN1 NRP1 NRROS NSMAF NSMCE2 NSMF NSUN4 NT5DC1 NT5DC3 NT5M NTHL1 NTNG2 NTPCR NUDT14 NUDT4 NUDT9 NUFIP1 NUP42 OAF OAS1 OAS2 OAS3 OBI1 OBSCN OGDHL OLAH OPA3 OPRL1 ORAI1 ORAI3 OSBP2 OSBPL1A OSBPL3 OSBPL6 OSER1 OSGEPL1 OSGIN1 OTX1 OVGP1 OXNAD1 OXSM P2RX4 P2RX6 P2RX7 P2RY1 P4HTM PAG1 PAK1IP1 PALB2 PAMR1 PANK4 PAPLN PARM1 PARP10 PARP12 PARP14 PARP16 PARP6 PARS2 PATL1 PAX3 PAX6 PCBP1 PCCA PCDH17 PCDH18 PCGF1 PCSK4 PDE7B PDGFRL PDK2 PDPR PEAK3 PEBP4 PECR PELI2 PELI3 PENK PEPD PES1 PEX11A PEX11B PEX12 PFKM PGAP4 PGBD5 PGF PGRMC2 PHACTR1 PHEX PHF1 PHF3 PHYH PI4KA PIAS2 PIERCE1 PIGT PIK3C2A PIK3R1 PIM2 PIP4P2 PIR PIWIL4 PKD1L2 PKDCC PKIB PLA1A PLA2G4A PLA2G4C PLAAT3 PLAAT4 PLBD1 PLBD2 PLCD4 PLCL1 PLCL2 PLD1 PLEKHA2 PLEKHH3 PLIN2 PLPP2 PLPP3 PLSCR1 PLTP PLXDC1 PLXNA1 PLXNC1 PMS2 PNCK PNMT PNPLA7 PNPLA8 PNPO PNPT1 PODN POLR1C POLRMT POR POU2F2 POU3F3 POU6F1 PPA2 PPARG PPARGC1A PPFIA3 PPFIBP2 PPIF PPL PPM1B PPM1H PPP1R14C PPP1R3E PPP1R9B PPT1 PPTC7 PRAG1 PRDM4 PRDM8 PRUNE2 PRXL2A PSAP PSEN2 PSMB8 PSMB9 PSMC2 PSME1 PSME2 PTCD2 PTCD3 PTGDS PTGES PTP4A3 PTPN4 PTPRJ PTPRN PWWP2A PWWP2B PWWP3B QDPR QPRT R3HCC1L RAB10 RAB11FIP3 RAB11FIP4 RAB17 RAB20 RAB27A RAB27B RAB42 RAB7A RAB9A RAC2 RAD23A RAD50 RADX RALGDS RAMAC RAMP1 RAP1GAP RARG RASAL2 RASD2 RASSF10 RASSF3 RASSF4 RASSF5 RASSF8 RBCK1 RBM47 RBPMS2 RCBTB1 RCOR2 RCSD1 RDH10 RDH13 RELL1 RELL2 RENBP REPIN1 REPS2 RERE RESF1 RET RETREG2 REX1BD RFFL RGL2 RGS1 RGS14 RGS17 RGS2 RGS4 RHBDD3 RHBDF1 RHBDF2 RHEB RHEBL1 RHOBTB3 RHPN1 RILP RILPL2 RIMS2 RIPK4 RNASEK RNASET2 RND3 RNF114 RNF125 RNF13 RNF130 RNF14 RNF149 RNF167 RNF168 RNF175 RNF208 RNF213 RNF44 RNMT ROR2 RORB RPS6KA2 RREB1 RSAD1 RSAD2 RSL1D1 RTN4RL1 RTN4RL2 RUFY3 RXRA SAA1 SAFB2 SALL1 SALL4 SAMHD1 SAP130 SAP30 SAP30L SART3 SASH1 SAT1 SAT2 SCAMP5 SCARB1 SCARB2 SCG2 SCIN SCLY SCML1 SCN1B SCNN1A SCPEP1 SCUBE1 SDAD1 SDF4 SDHB SDHD SEC11C SECTM1 SELENBP1 SELENOP SEMA3E SEMA4B SEMA5A SEPHS2 SERPINA1 SERPINB9 SERPINF1 SERPINF2 SERPING1 SERPINI1 SET SETDB2 SFRP5 SGSH SH2B3 SH3PXD2B SH3TC1 SHC2 SHFL SHISA2 SHISA9 SHLD2 SIAH3 SIL1 SIPA1L2 SIPA1L3 SIRPA SIX3 SKAP2 SLC12A7 SLC15A3 SLC16A6 SLC16A7 SLC19A2 SLC1A3 SLC22A15 SLC25A11 SLC25A12 SLC25A23 SLC25A29 SLC25A30 SLC25A33 SLC25A37 SLC25A41 SLC25A44 SLC25A5 SLC26A11 SLC26A6 SLC27A3 SLC29A2 SLC30A1 SLC31A2 SLC35B4 SLC35G2 SLC38A6 SLC39A11 SLC39A8 SLC3A2 SLC40A1 SLC41A1 SLC44A1 SLC4A10 SLC4A4 SLC50A1 SLC5A3 SLC67A1 SLC6A15 SLC7A2 SLC7A8 SLC9A1 SLC9A8 SLC9A9 SLCO2A1 SLF2 SLFN5 SLITRK5 SLITRK6 SLK SLU7 SMC3 SMCR8 SMG8 SMIM10 SMIM29 SMIM3 SMOX SMPD1 SMPDL3A SMS SMYD4 SNCA SNCG SNED1 SNX16 SNX2 SNX25 SNX27 SNX32 SNX33 SNX9 SOAT1 SOD2 SOD3 SORD SOX9 SP100 SP140 SPG21 SPINK2 SPIRE2 SPON2 SPPL3 SQOR SRGN SRPX SSH1 ST3GAL5 ST3GAL6 ST6GALNAC4 ST6GALNAC5 ST7 STAMBPL1 STARD10 STARD3 STARD4 STARD5 STAT1 STAT2 STAT5A STC1 STEAP3 STEEP1 STOM STON2 STRADB STX7 STXBP2 SULT1A1 SULT1E1 SUPT6H SUPV3L1 SUSD2 SV2A SYF2 SYNE3 SYNGAP1 SYNGR1 SYNM SYNPR SYPL1 SYPL2 TAC3 TANC1 TANGO2 TAOK3 TAP1 TAP2 TAPBP TAPBPL TARS2 TBC1D13 TBC1D15 TBC1D17 TBC1D2B TBCC TBK1 TBKBP1 TBX2 TBXA2R TBXAS1 TCEAL7 TCF20 TCIRG1 TCN2 TDO2 TEC TEF TEFM TENM4 TEX2 TEX264 TFAM TFAP4 TFB1M TFPI TFPI2 TGFB1 TGFBR3 TGIF1 TGM2 THEM6 THEMIS2 THNSL1 THRA THUMPD3 THYN1 TIGD2 TIMM10B TIMM8A TIMP1 TIMP4 TIPE3 TK2 TKT TLE1 TLR2 TLR4 TM4SF18 TM7SF2 TMEM101 TMEM116 TMEM123 TMEM126B TMEM127 TMEM129 TMEM132A TMEM135 TMEM140 TMEM144 TMEM147 TMEM161B TMEM171 TMEM201 TMEM205 TMEM229B TMEM255A TMEM268 TMEM35A TMEM37 TMEM38A TMEM38B TMEM41B TMEM51 TMEM53 TMEM60 TMEM62 TMEM70 TMEM86A TMT1A TMTC1 TNFAIP2 TNFRSF14 TNFRSF18 TNFRSF1B TNPO1 TNRC6B TOGARAM1 TOP3B TOR3A TOX2 TPP1 TPPP TRABD2A TREX1 TRIB1 TRIL TRIM22 TRIM25 TRIM27 TRIM3 TRIM37 TRIM45 TRIM62 TRIM69 TRIP6 TRMT10C TRPV2 TRUB2 TSC22D3 TSC22D4 TSEN34 TSKU TSNARE1 TSPAN14 TSPAN32 TSPAN4 TTC39A TTC9C TUB TUBA4A TUBB4A TUSC1 TUT7 TWIST2 TXLNB TYMP TYSND1 UBA7 UBAP2L UBE2L6 UBE2Q1 UBQLN2 UMAD1 UNC50 UNC93B1 UQCC5 UQCRFS1 USP19 USP24 USP33 USP51 USP54 UST UTP18 VCPIP1 VDR VEGFB VGF VPS11 VPS13C VPS26A VPS26C VPS33A VPS35 VPS41 VSIG10 VSIG10L VSTM2L VWA5A VWCE WARS1 WASHC2C WASHC5 WDFY1 WDR12 WDR19 WDR24 WDR43 WDR7 WDR75 WDR86 WDSUB1 WHAMM WHRN WT1 XAB2 YBX3 YJU2 YPEL3 YTHDF3 ZBTB20 ZBTB4 ZBTB40 ZBTB43 ZC3H12C ZC4H2 ZCCHC24 ZDHHC13 ZFAND5 ZFP3 ZFP36L1 ZFP36L2 ZFP91 ZFYVE1 ZFYVE26 ZFYVE28 ZGLP1 ZHX2 ZIC1 ZMIZ1 ZNF106 ZNF138 ZNF181 ZNF233 ZNF253 ZNF263 ZNF274 ZNF296 ZNF30 ZNF304 ZNF317 ZNF318 ZNF324 ZNF331 ZNF350 ZNF395 ZNF398 ZNF415 ZNF43 ZNF44 ZNF480 ZNF485 ZNF490 ZNF503 ZNF516 ZNF524 ZNF525 ZNF540 ZNF551 ZNF554 ZNF557 ZNF646 ZNF667 ZNF675 ZNF680 ZNF688 ZNF689 ZNF701 ZNF747 ZNF766 ZNF768 ZNF799 ZNF813 ZNF84 ZNF844 ZNF91 ZSCAN12 ZSCAN5A
